Gene lists read by software from the paper's tables and supplementary files (Rummagene). Names were converted to human gene symbols, whatever the organism studied; row order is not kept.

Genes (5): CD4 CD68 CD8A EPX FOXP3
Column: 12931_2014_Article_121.nxml--Unnamed_0

Genes (7): IL10 IL13 IL2 IL4 IL5 IL6 IL7
Column: 12931_2014_121_MOESM1_ESM.docx-4-

Paper: PMC4203909
